Paper: PMC7442652 (part 5 of 14)
Gene lists read by software from the paper's tables and supplementary files (Rummagene). Names were converted to human gene symbols, whatever the organism studied; row order is not kept.

Column: 41467_2020_17876_MOESM8_ESM.xlsx-Data_5-Unnamed_8
Caption: Supplementary Data 5
Genes (1544): GSG1L, PACSIN1, CHCHD3, PIN1, TUBB, ZCCHC7, LMX1A, ADAM23, DOK6, COPG1, RAB3C, KCNJ6, VSNL1, CALB1, CCT2, STXBP5, DCTN2, CEP126, AHI1, HACD3, LCORL, MYG1, ACTR6, GFRA1, NECAP1, JPH4, RAP1GAP2, CALB2, SYT1, CAP1, LAMC1, TSPAN3, NEDD4L, DENND2A, SF3B2, LDB2, EXTL2, ENTREP2, FGF12, APEH, MAGOH, PPA1, NOP56, UTRN, PTGR1, XRCC6, CLTB, CACNA1B, CCKAR, ANK1, YIPF3, YWHAE, PPP2R1A, TIMM13, YWHAH, TM2D3, MORF4L1, VAV2, YJEFN3, SYNGR1, RET, CCDC136, GABARAPL1, ROBO1, DNAJB14, LRRFIP1, SCAI, LDHB, PRKCZ, DNAJC7, NTRK2, NTRK3, CBL, MCC, VWA8, TSG101, SDK1, CLTC, PAK1, SCAMP5, TIAM2, SULT4A1, GSTO1, R3HDM1, HK1, CDC37, PLCB1, GPR161, PRICKLE2, SLIT3, SLC25A4, PPP1R2, IQSEC1, CDC25B, GGT7, CIAPIN1, SYT16, PPHLN1, PEBP1, SCRN1, SEZ6L, IFTAP, CDO1, HMGCLL1, FARP1, HGSNAT, COPS7A, CACNB4, STXBP1, SCN1A, CEND1, STXBP5L, ANK3, HTR4, SORCS3, GPX4, NEBL, CERS6, SCOC, FRMPD1, NDUFS5, TXNDC9, CACNB2, RAB6B, IFT22, ITPR1, DMXL2, TTBK2, TMA7, PARK7, ACO1, UBC, MTFR1L, UQCR10, UNC13A, DNM1L, SNRPD2, GPATCH8, FBXO16, ITM2B, PTPRN2, FABP7, XKR4, DCLK1, GTF2A2, HMGCR, RGS6, EIF3I, CACNA1D, TAC1, THSD7A, SPCS3, PKD1, PLCH1, EID1, GABARAPL2, SEC62, B4GAT1, SCUBE1, TXN, SDHC, TSPYL1, RSPH3, ANKFN1, ANO5, EIF3H, WNK2, ANGPTL1, CHSY3, PRPF19, VCP, PAM, SRRM3, ABHD3, PI4KA, TOX2, ELAVL4, OLFM3, PSMB6, VPS45, MRPS16, PLEKHB2, HYDIN, HSPA4L, GRIN2B, KHDRBS2, PRDX1, MEAF6, SLC3A2, ATP6V1D, COPS3, CELF4, LASP1NB, NTSR1, UGP2, DAPK1, CRMP1, RABGAP1L, PDE8B, PBX1, GOT1, RPS6KC1, SLC8A1, CISD1, PCSK1, TERF2IP, INPP4A, MLLT11, ANKRD30B, TSPYL4, KCNB2, PPM1L, LRRC3B, NDUFAF4, GALNT11, ADCY2, HERC1, SPATS2L, SCPEP1, RAN, LAMTOR5, FBN2, AEBP2, DNAJB9, CHL1, PPIA, UNC79, DRC2, TMEM196, RALYL, ARHGAP24, ADD2, MAGEF1, SNRPE, CDH13, INA, VPS35, CAMLG, GRIK3, RGS16, SDF2, NDUFV1, NKAIN3, PPP3CA, BAD, LRRC7, ACO2, ALDOA, ADARB2, NDUFB4, CLTCL1, ZDBF2, NR4A2, EVL, GRHL1, AHCY, IL1RAP, DGKI, VDAC2, LDLRAD4, SARAF, HOOK1, GFOD2, NHP2, CSMD2, LPCAT4, COX4I1, GSS, GPR149, ATP6V0B, RRAGA, SUPT3H, ALDH2, KIF1A, SERINC3, MRPL32, ICA1, GLRB, GABBR2, RALGPS2, KALRN, TMEM132B, FRAS1, MOAP1, CHMP4B, DEF8, ZC2HC1A, DKK3, ZNF483, AAGAB, ATP1A3, MYL6B, DCTN3, TOLLIP, IQSEC3, ST13, NDRG3, HTR2A, CRLF3, JAK2, UBB, FCHSD2, CNTLN, DAP3, KIAA1549L, BCL11A, FRRS1L, ARID4A, CMIP, CLCN3, FAM3C, TTC39C, TMEM9, CNTN4, ASB4, SYNGR3, HECW2, GARS1, MYT1L, RUSC1, KCNH5, CCT7, UBE3A, RELN, CLSTN2, GLS, TXK, CRACD, CNNM1, TBCK, GNG3, GLRA3, ATP1B1, PEX11B, SMAP1, GAP43, TMEM63B, UBE2K, SGCD, DUSP26, CDK14, RHEB, PGAM1, RNF11, VPS28, MBD5, AGBL4, SLC29A1, FOXP2, ROCK2, GAPDH, RIC8B, SRP14, NRXN1, UGCG, TBC1D19, PCMTD1, TUB, FLT3, SLC38A1, CHRNA4, BTBD10, SLC25A12, WDR17, ATP6V1H, NBEA, PHTF1, NDUFA10, RUNDC3A, NDUFA2, ARL6, PRKAR2B, PEG10, GABRA1, PSMB7, MGAT4C, SNU13, DYNLRB1, PRCP, CORO6, UBE2L3, MAEA, VWC2L, EMC7, OAT, EGFL7, OPTN, GABRB3, BAIAP3, MAST1, TKT, MAP3K5, LUZP1, NDUFA5, NISCH, FBXL17, APP, TSLIG3A, ARK2C, POMP, HLCS, BCAT1, ANO10, ACAT1, SYNJ1, TRIP4, DCXR, MARCHF4, B4GALNT1, MED29, CCNDBP1, MRAP2, SEC23A, PFDN6, ZNF91, NEK10, FSD1, RPAIN, CADM2, HINT1, SLC12A5, POLR2K, MACROD2, COPS8, PKIA, ATP6V1G1, AP5M1, NRG3, GRIK2, PSMD12, SNTG1, FLYWCH2, SPRYD3, TRERF1, RING1, PREPL, RERG, ELAVL2, TXN2, SNRPD1, PAFAH1B3, COA3, MAPK10, PCDH8, KCNQ3, RPL15, SUB1, SRRM4, CIAO1, CNRIP1, COMTD1, PDE4D, SLC18A2, ADAMTS19, DPCD, MRPL2, TRIM37, FMN2, NME7, CCT4, BNIP3, ARHGAP44, REDIC1, CDH12, PRR16, GRIA2, CCDC85A, GARNL3, MAP2K1, ATP6V0E2, HSPA8, FBXO2, SPTAN1, PLD3, GPRIN3, THY1, CCDC124, RTN3, FSTL4, GDAP1, OPA1, ABCA10, NPEPPS, ZNF804A, TUBB4B, KGD4, CAPZB, PCDH10, CELF5, ADGRL3, FAIM2, DMTN, HS6ST3, ZC3H8, LIMD2, RUFY3, MAPK9, CYB5R1, ANK2, C1orf52, SH3BGRL3, MYH10, KIAA0930, PPP2R2C, CDH8, TRAPPC4, TMEM130, ARL6IP4, ASPH, ATP1B3, RNF150, SLIT2, SERP2, LY6H, KLC2, ERP29, ARHGEF11, GRINA, CAMK2B, ADK, NAA20, ANKRD50, CADPS2, MIPOL1, LAMA3, AKR1B1, KCNT2, RPS27L, CDH18, CACNA2D2, PSMD7, MRPS35, GUK1, NCEH1, LMX1B, AGTR1, GALNTL6, SNCB, EMC3, COX6C, ELMOD1, MAP2K4, DNM1, ARL15, DCAF5, EMB, GFOD1, NDUFA8, HECW1, DPYSL3, SARS1, PLA2G12A, REEP5, DDX24, CDH4, PTPRR, SDC2, PCLO, HSPA12A, SCN9A, USP5, CLIP3, AMPH, ATP2A3, ATP13A2, TMSB10, ZNF622, TUBA1A, HEXB, ICA1L, ARMC2, TBC1D9, NMNAT2, ZFHX4, BLOC1S2, TSLIG1, FNBP1L, TBCB, FMN1, FKBP3, PMPCA, EPHA6, AP2S1, SLC18A1, ZNF420, PTDSS1, CTNNA2, PTS, NAALAD2, PCDH15, SOS1, KCNC2, BLCAP, RAB27B, BAG2, ERO1A, TMED9, QPCT, CIT, PDAP1, UNC80, CLVS1, SV2A, ACADM, SMYD3, CDON, RABAC1, CADM3, NELL2, GRM8, CALN1, FABP5, PAIP2, AFF3, PCDH7, SAMD3, DYNC1LI1, CYFIP2, VDAC1, SCN2A, GPR158, RUNDC3B, LAMTOR1, UNC5D, CUX2, RYR3, KCNS3, GNAS, PITPNA, CORO2A, NQO2, CSRNP3, DPY30, CYCS, MBOAT7, TWIST1, PODXL2, ME3, SIAH3, SERGEF, FRY, ROBO2, STRAP, APBA1, ACOT7, SSB, COX7C, SNX10, MDH2, ST3GAL1, SUSD1, CFAP119, PRELID1, TUSC2, CPLX2, CACNA1C, SCN8A, VDAC3, GRP, MAP1LC3A, JAKMIP1, FOCAD, PSMC6, TENM2, UNC13C, C6orf136, EXT2, HSP90AA1, DAAM1, PCSK2, KIF5A, SLC35F4, RASA2, ARL1, STMN1, GRIN1, ULK4, COL6A1, ARL6IP5, MARCHF5, COX11, TRPC6, PDZRN3, CACNA1A, RGS4, TENM3, MARCHF1, ODF2L, ENPP5, KAZN, GSTA4, NUP93, DDA1, OSBPL10, EN1, KIFAP3, GHITM, NEIL2, KLHDC10, NRN1, PLPPR4, NALF1, PACRG, DAPL1, SIAE, GDAP1L1, CTSB, KRAS, MPPED2, GNAL, NDUFS3, ATP2B2, TMX4, EFCAB7, ATP8A2, ACTR10, FARSA, CKMT1B, YKT6, CDC50A, CCSER1, RTN1, AKAP13, RIMBP2, CCT8, MX1, GBF1, SPCS1, MRPL34, SIMC1, CNTNAP5, EIF4A2, CHST1, GPRC5A, ANKRD7, RAB3A, GRIN3A, MARK1, DGCR2, LGALS8, REEP1, HOOK2, CATSPER2, RPS19BP1, TOMM22, GABBR1, TUBA4A, STRBP, ARHGDIG, RNMT, PDZD7, DSCAM, ACTG1, EPHA7, HOMER1, SV2B, MDH1, RORA, ASNS, THOC7, GABRA2, CLIP1, CELF2, CALY, DCTN6, INPP4B, LSAMP, SHISA6, RAB2A, CAPRIN2, RPL8, SCN3A, GABRA4, PIAS1, NKIRAS1, PSMA4, BMPR2, TCAIM, LINGO2, RELL2, DLK1, NNT, MICU1, CCPG1, TOP6BL, ANXA2, IDH3A, GPC5, ACTR2, RAP1GAP, TASP1, SERPINB9, SRPK1, CCT3, APLP2, ELOVL4, FUT9, NRBP1, EFNA5, GRM1, CDIP1, PDHB, COX7A2L, RGS17, EBF3, UQCRC2, TUFM, SHISA9, CACNA2D3, PCMT1, ERC2, CCDC24, ARL5A, TEX15, FAM120AOS, ADCY6, MRPS23, SLC25A3, TDG, COPE, TXNL1, NPTN, MARCHF11, NDUFB3, BRK1, RNF175, GPLD1, SPTBN4, CHCHD6, NPM2, TTC6, RGS7, NDFIP1, PSAP, KIF3A, CCDC181, NDUFS1, MYRIP, EIF4E, TRAPPC2L, UQCRC1, SLC41A2, IMMP2L, ANXA7, GPR162, FAR2, OSBPL6, NRG1, LIN7A, CDH10, CKMT1A, NAP1L5, KCNQ2, ATPAF1, SEMA6D, FASTKD1, OLFM1, PDE10A, CLEC2L, ENY2, OGDHL, ABLIM2, CELF3, DHX36, LY6E, SLC4A10, ACBD3, CDK5, PRKAR1B, UBASH3B, RIMS1, KLHL29, ATP1A1, LAPTM4B, SVOP, AJAP1, AHCYL2, TPGS2, UXS1, ABTB3, SST, ABAT, SCAMP1, HSPA4, OCIAD2, DGKB, SPRYD7, RPL29, LONRF2, CYP27C1, WARS1, ZNF248, MAP1LC3B, CPEB3, FSTL5, ATP6V1C1, TAF7, ATAD1, EIF3E, TMEM108, ANKRD35, PSMD3, ABHD2, DDX1, MAPK8IP2, SLIT1, HDAC9, GRIP1, TPM3, LRRN3, PLCB4, SLC26A8, CFAP36, KCNMA1, TMEM126B, ANXA6, SNAP25, ZFHX3, CD59, MMP16, FRMD4A, UBE2B, KLHDC9, SHOC2, CNTNAP3B, MLF2, SDHA, TUBG2, PDLIM7, KLHL7, NEFM, NDUFAB1, ISCA1, RPL14, CCDC6, RAB1A, KLHL1, FXYD7, PSMA7, CPE, RUNX1T1, FAM174A, FBXL2, MRPL15, LMO3, CDH11, VIP, KLF12, PSMD4, MRPL4, ABCC5, NOL4, CCDC85B, NREP, MTFMT, PARP8, SKP1, ARHGEF28, NSF, PKNOX2, DENND5B, CACNA1E, DGKH, DLD, SCG3, ACAP2, UBE2N, ACLY, EEF1B2, LRP8, MRPS11, GNG2, ST7, CCK, CYC1, BCAS4, LDHA, SLC35G2, DTNBP1, DRD2, MRPL55, LRRC49, DNAJA1, KCND2, OLA1, DDX10, RAB7A, HSP90AB1, UCHL1, TM2D1, GPR176, KIAA1958, APMAP, CNTNAP2, CADPS, ZC3H15, MRPL13, TXNRD1, GNB2, IMMT, GABRB1, SLC7A6, ABCA5, RNF144B, SLC22A17, NRXN3, SYT7, MAPT, OAZ2, FAM184A, SPTBN1, FBXO44, TTC3, TMEM230, TTC39A, SCN7A, LRRC8A, RCAN2, TMEM178B, MRPL17, ADGRV1, PHYHIPL, TH, BICD1, IARS1, SLC2A13, TRMT112, SUMO3, COX5A, NT5C3B, EPB41, PPFIA2, SPATS2, SHANK2, EPDR1, FAM135B, ARPC1A, PTPRN, KCND3, ACTR1A, C2orf80, MEST, CMAS, LEPR, AAMP, KLC1, KCTD10, VWA5B1, COL12A1, PNMA2, GMDS, NAA38, KIF3C, CTXN3, RBMS3, KIF21A, ST8SIA1, ZNF208, CDH6, PSMD6, TMEM232, POLR2E, FBXW7, SNX25, GRIA1, PPM1E, SLC25A11, SYNE1, MTCL1, MAP1B, TRIO, CTIF, PSMB5, ACOT8, UQCRH, CCDC3, SEPTIN11, TUBA1B, ATP6V1B2, RPUSD3, YTHDC2, TCF20, SYNPO2, PIP5K1B, RPH3A, TPT1, GLRX3, SEMA3E, PLEKHA5, ATP6V0D1, CDC42, TUBB2B, PRKCB, POLR2L, GBE1, DNAH14, NAPB, MAPRE3, MROH1, COL11A1, SYT4, MNAT1, DLGAP1, CYSTM1, CHN1, CALM3, SV2C, COMMD8, NFE2L1, MED31, SOX15, ARHGAP26, CACNG3, VWC2, MIA3, FSD1L, MRPL47, PSMC4, PSMD8, PRKG1, TPI1, EBF1, ZMAT3, ZEB1, FBXL15, ABCA9, SERINC1, SPOCK2, FGF14, ATP2A2, SCAND1, TSPAN13, GPC6, HPCAL4, RAP1GDS1, TUBB2A, PDXDC1, LRFN5, LASP1, COX6B1, MRPS6, BOLA3, GPR63, AP3S1, NIPSNAP3A, ANKRD30BL, UQCRQ, SLC52A2, LARP1B, XPR1, KIAA0319, LRRTM4, MSI2, MRFAP1, NRCAM, KSR2, ASAH1, PID1, SH3BGRL2, MED10, JAKMIP2, SORBS2, SLITRK5, GET1, LMTK3, COXFA4, FKBP8, SCN3B, VPS13A, IDH3B, ATP6V1F, THRB, NDUFS8, AURKAIP1, STMN2, CLSTN3, SYBU, GGH, TMEM14A, EFR3A, VEZT, ZNF385B, GOT2, CACYBP, COX7A2, TMCC3, NNAT, MLF1, TSC22D1, COL21A1, CTSA, GRIN2A, CBX6, ADCY9, CNGB1, PCBD1, KCNN3, KIF9, MYCBP2, FLOT1, UQCRB, SYT14, SNAP91, EPHA3, KIAA1549, NAPA, RAB6A, HSPA9, ARHGEF12, ADGRB3, RAPH1, RTN4, HMGCS1, BCO2, GOLT1B, HDDC2, PJA2, CHGB, NAP1L1, PTPRG, ITM2C, MAGI3, ASAP2, DNAJC12, KIF26B, VAT1L, ATP10D, CAPS2, RGS3, COX5B, TUSC3, SRSF9, EML6, STX12, NPNT, MRPS7, GPM6A, SCFD1, NSG1, EPHX2, FKBP4, PTPRO, CAMK1D, HSD17B12, CLTA, COPRS, ACOT13, PSMB1, SLC45A1, USP33, DYNC1I1, STAU2, ARPC5L, GYG1, ZYG11B, TTC1, MAP9, DENND6B, UBE2T, NYAP2, PDHX, EMC4, ST6GALNAC5, RAPGEF4, RBFOX2, ALDH1A1, DDAH1, ANKRD6, SYT17, ACHE, ME1, ISCU, C2CD5, LRP1B, PFKM, HSPA5, PPP1R13B, PLXNA4, NETO2, TMTC1, NDUFS2, ZMYND8, TDRP, SEZ6L2, CNTN6, ADAM22, GABRG2, NDRG4, PAPPA, FDPS, CACNG2, ARHGDIA, ZNF593, GPR155, TRIM9, PGM2L1, ANAPC13, DNAJB6, GRM5, PCYOX1, TBCA, PRKAR1A, LRPPRC, ABLIM1, DYNLL1, C4orf50, SLC17A5, FARSB, SLC8A3, DNER, USP14, NLRP1, COL14A1, CHRM5, SYT3, NEFH, RTN2, STOML2, TRMT10C, PRDX6, LUZP2, CEP41, KCNAB2, IFT57, C6orf62, PITHD1, CTDSPL, ATL1, LIN7B, MSH2, MECR, DNAJA2, POP7, DOK5, UBE3D, PRDX5, ADAMTS2, POMGNT2, MAP2, HCN1, VAV3, UBQLN1, HARS1, MGST3, GRIK1, SERPINI1, DSTN, COPS4, FHOD3, MLLT3, SRGAP3, SUCLA2, GNB5, SLC2A6, RIT2, SLC6A3, MAST2, SAP18, BLVRA, PKIB, CNTN5, PXDNL, TGFBR2, C8orf76, CAP2, SNRPN, TRAF3, MPHOSPH8, CSMD3, CALM1, PLCXD3, SGIP1, MCTP1, NCDN, OXCT1, CFL1, CSMD1, RFK, CKB, BNC2, DYSF, CXXC4, CCT5, XKR6, SCP2, YWHAG, MAP3K13, PLA2R1, IDI1, PRICKLE1, RIMS2, YWHAB, ADGRL2, STMN3, VAT1, ANKRD29, DAB1, LPO, KIAA0825, SLC23A2, SLC35F1, RHBDD2, DYNC1H1, ST8SIA6, PGAP1, PKM, SUGP2, TMEM179, PIK3CA, C19orf53, NARS1, PCP4, PSMC1, HCFC1R1, SH3RF3, CEP15, FBXO22, PTPN20, NTN1, GABRG3, RSPO2, XTBD1, MYL6, RSL24D1, VWA5A, NEK11, TOR1AIP2, B4GALT6, SLC44A5, RBMS1, ENO1, TCF25, ERC1, NEGR1, PPIP5K2, SNCA, CSDE1, ZNF385D, MTUS2, EPHA5, LYNX1, NLGN1, MYL12B, FABP3, CD55, ATP6V1A, PDZRN4, TAX1BP1, CCDC184, BBLN, CHCHD2, PRDX3, WIPF3, ARPC3, CHRNB3, RIC3, TIPRL, PPP1R17, KPNA2, CDKN2D, DCC, SPAG7, SYT5, PDE3B, UBE2V2, TMOD2, BASP1, MRPS9, ACADVL, SDCBP, CLVS2, HYCC1, RBP4, NUDT3, SIDT1, ENO2, TMEM106C, UQCRFS1, CTNND2, CLDN1, CAMK2D, TRIM36, TENM4, AKAP12, MYO9A, CPNE3, TCEA2, EHBP1, NME5, GCH1, RNF187, GPX3, YWHAZ, BBS7, KCNH7, ATP6V1E1, FAXC, SETBP1, OSBPL8, UBLCP1, EIF1B, CMPK1, RAB18, NDUFA6, TMEM117, CD151, DZIP3, CNTN1, TAGLN3, SPAG16, G3BP2, SOD1, FAM110B, FGF9, APEX1, SCG2, ZNF821, SNCG, PARVA, CANX, PTCHD4, PTPRM, DGKE, LYRM1, PPME1, SLC6A15, KCNIP4, ZCCHC17, LSM10, TANK, PCNP, SCG5, NUTF2, TTC5, NANS, AK1, TRNAU1AP, FAT3, SLC10A4, TNRC6A, ERBB4, B3GAT2, SQSTM1, CCDC25

Column: 41467_2020_17876_MOESM8_ESM.xlsx-Data_5-Unnamed_9
Caption: Supplementary Data 5
Genes (1544): SARAF, CCT4, IFI35, MFHAS1, THSD7B, PRKD1, CEBPB, ENG, P2RY14, ESAM, ARL14EP, PCCA, RPL28, STK24, RASGEF1B, SCP2, ACVR1, SEPTIN10, USP15, CHSY1, TAP1, ZNF703, PRPF40A, GOLGA7, UBA6, RPS7, RNF181, CCDC47, LPL, MTHFD1, TPT1, SMAD5, DEGS2, PRPF19, SNRPD2, PRX, SEC31A, TEAD1, SESN3, SNRPG, RGCC, EXOC6, HRCT1, ADAMTS1, SLC39A10, PRKCH, HEYL, VAPB, EIF2B5, MECOM, GPRC5C, STRAP, NDUFV3, COPA, RNASE1, KLHL5, ITPKB, EIF2AK2, ABCC9, VMA22, CD151, POMP, LAMTOR4, ANXA1, PALMD, ATP1A2, RPL41, CAPN2, ANP32E, AIMP1, HSPD1, CFH, GADD45B, HIGD1B, RPL31, RUSC1, CFAP61, RPLP2, SNRK, JUNB, DDHD2, RIMKLB, AP2B1, NDUFB4, RPS19, AGFG1, SLC7A5, RPL4, RBMS2, NR2F2, ZC3HAV1, COX4I2, NSUN6, H2AZ1, CYB5R3, CNBP, SARS1, STOM, TFG, TPM1, KLF6, SORT1, NGDN, ADAP2, SLC1A1, RAN, HNRNPA3, WDR7, RPS29, RPS14, RAD1, CTNNBL1, CADPS2, MBTPS1, GRM8, CD74, PPIB, SLC6A1, NACA, ICAM1, HES1, JUN, S100A16, PPP1R12A, MYL6, TRIO, BRD7, FMNL3, ARPC2, MT1E, ATP6V0E1, NEBL, MYH9, ELK3, CFLAR, BTNL9, HSPA9, SLC47A1, PLSCR1, PPP2R1A, ARSG, TNS1, RANBP1, TCTN3, CLTA, CCNT1, HNRNPA0, NDUFA6, TMEM59, EFR3B, NPIPB5, RPF1, ASAH1, PLXDC1, GPER1, PDE8B, SDF2L1, KDM3B, KPNA4, KCNT2, LEF1, NOTCH4, TAGLN2, CRIPT, DNMBP, MYL9, FLI1, RUNDC3B, RNF144B, DOCK6, GPC5, KLF2, PA2G4, SCRIB, GALNT15, ABTB1, CTTNBP2NL, PLEKHG1, FLYWCH2, RELL1, MTIF3, EML1, MTF2, SRGN, WARS1, CALD1, TJP1, NAMPT, DNAJC3, NUDT3, UBE2G2, CSTB, ANO3, ITIH5, ETV3, SMAD9, CLU, RAD23A, TMEM50B, COX7A2, CEBPZ, ARPC1A, ZNF420, APOD, STAG1, RHOC, EDNRA, SIGIRR, EVA1C, ZNF385B, MRPL4, TECR, RPS11, ACSL3, RAMP2, DDX42, HBA1, TPI1, PRMT1, SERPINB6, EEF1D, GIMAP6, FYRD1, SWAP70, ASXL1, RPS27L, HIP1, ZSWIM5, GPX3, MRPL33, OSMR, TPM4, SECISBP2, SEPTIN2, PSMB1, HYAL2, MYO1B, ACER2, TPK1, JAK2, TOR1AIP1, RAB1A, UBE2L6, NRDC, S100A11, SEPTIN11, SGCG, C1orf54, TBC1D14, FAM174A, RPL15, DDX27, HIVEP2, LAPTM4A, HSPA8, PPID, PRMT2, RMDN1, ICAM2, CPAMD8, SMAD7, USP53, CIB1, TMEM219, ZMYM4, EMC3, RPL36, BLCAP, CCDC68, SPRED2, WDR1, TSC22D1, MYDGF, ZNRF3, FERMT2, PSMD1, GUK1, CDKN1B, GPRC5A, DOCK9, EIF3D, TSN, THOC6, PLPPR4, IFI16, EXPH5, HNRNPA1, SDCBP, EIF2B2, TAF13, PRDM1, STAU2, BRK1, CNN3, SGIP1, SNED1, RGS4, CTDSP1, ITPRIP, NNAT, PPP6C, SLC2A3, AP3S1, RAP1B, MYADM, MNAT1, IFIT1, CUL4A, COX4I1, POMC, BNIP2, UBC, SUMF1, ECM2, EPC1, UBB, RNF169, VOPP1, APLP2, AHCYL2, RHOA, LRIG1, PEPD, GFAP, TLE1, DDOST, COQ10B, JAG1, EIF2S1, SKI, SLC12A7, ATP6V1G1, LMNA, PGR, IFRD1, COL4A3, ARHGAP10, ACTN4, SLC44A2, NCALD, RORA, PARVB, SUGT1, KANK2, KDELR1, CIAO1, RPS15, IFITM3, MLF2, HDDC3, ACTG1, RUNX1T1, NID1, ELOVL7, ILK, NHERF2, NSD1, HNRNPC, RPL24, SF3B2, DPM3, TRMT112, MRPL54, DHX9, PLCD3, ARHGEF1, PSMA5, CASS4, PLPP1, CC2D1A, DNAJB1, AGRN, ISG15, PCBP1, PSAP, HADHB, UBA2, ADCY3, ANXA11, PAM, TM4SF1, JAK1, GIMAP4, ACTR1B, STARD4, EDN1, PTPRM, ADAR, CFL1, EIF1B, NEK7, FAM177A1, NOTCH3, TMOD3, NBN, SON, SEC62, NME3, CSNK1A1, ARMC9, ANKS1A, ITM2C, NET1, IMMP2L, RPL18, NRF1, NDUFAF3, TTC7B, YWHAB, MRPL55, RERGL, MAP4, RPL5, EIF1, HSPH1, PPFIBP1, PTBP1, ANAPC11, ANXA5, KLHDC8B, DNAJA1, TNFRSF1B, RPL29, EEF2, CDH5, SYNE1, ROBO4, ACTB, COX17, S1PR1, NPAS2, MAP4K2, MMRN2, MCL1, AHNAK, ATP8B1, RAC1, CUTA, CDV3, P4HB, PURA, GSTP1, ATF6B, ITGA10, SLC2A1, NFIC, GLYR1, PRKAG2, SORBS1, EIF4A2, CYTH3, PSMA4, RNASEH2C, HSPA1B, GPCPD1, RPL13A, CAPZA1, NFU1, HBEGF, RAPGEF4, SNRNP200, SP100, CMC1, PIK3C3, RNF168, CA4, EEF1B2, ARPC3, PPP4C, SERBP1, DLC1, FOXO1, PSMB9, LAMC3, CLEC14A, RNF152, RASSF1, BSG, MARK3, ZNF90, MED12L, RAB1B, ESD, FAM162A, ARHGEF7, HSPG2, RPL35, ASPSCR1, PALD1, WDR41, MAP1LC3B, PRELID1, CTSC, ATP9A, RPS27, RAB18, NFE2L1, FSTL1, ADIRF, PPT1, LGALS9, HNRNPR, PTEN, PDLIM7, SEC11A, CHCHD3, CNOT6L, PARD3, PLEKHA7, RPS20, B4GALT5, CRIP2, RAB7A, UQCRQ, PARVA, ATP1B2, PLAC9, SMIM3, LINGO1, HLA-C, PDIA6, SEC61B, ANXA3, COXFA4L2, RPS5, FYN, SMTN, PPP2R3C, CGNL1, ARL2BP, RHOB, DAD1, AIF1L, TGS1, CD9, GRB14, EGFL7, RNF19A, ABLIM1, NCOA2, COMT, NDUFB3, MRFAP1, CNST, PLXND1, IL4R, ITGA6, STXBP1, COL4A4, TRAPPC4, OS9, GARRE1, UQCRH, CXCL12, FAM110B, CLEC1A, ST3GAL6, STAM2, NR3C2, GPATCH8, UBE2I, RSRP1, NDUFA2, PDAP1, TNFRSF1A, SLC26A5, ARHGAP42, CNTRL, ADGRL4, TMBIM6, MSRB3, XAF1, GPX4, RPS3A, PAWR, RPL35A, CDA, MPC2, LAP3, IGFBP4, HP1BP3, C3, HBB, MGST3, CAV1, NCOA1, TMEM230, EPHX1, HOPX, RSBN1, TAGLN, NQO1, CLIC5, H3-5, JAM2, ACAT1, CAMK1D, VCAM1, LONRF1, TMEM208, BMAL1, CREM, TMED5, MEAF6, PICALM, APOE, IFI27, CEMIP, B2M, ANO2, RPL21, ETS2, DSTN, FAM204A, SMCHD1, DCN, TMEM9B, SOS1, GALNT18, GRM3, RPS17, QPCT, ANXA2, ZDHHC18, NOD1, YES1, FN1, SUN2, BLTP1, ELF1, MDFI, ACTN1, PIP5K1A, SH2D3C, DUSP23, PLAT, TUBGCP4, BOLA3, RBM39, EIF4EBP2, ATP10A, DDAH2, DGKB, LMO2, PDLIM5, GGT5, PLOD1, TTC21B, RBMS3, CD59, CCDC3, HAX1, INPP4B, DBN1, ADIPOR1, MYCT1, ALDOA, HCFC1R1, CDKN1A, RPS3, TESC, ALDH2, TNFRSF10B, IRAK3, SIK2, TUBA1B, VCL, TOM1L2, PGAM1, CUL3, CTNNA1, MGLL, NCOA3, NEDD9, ITM2B, LDHB, SKP1, HLF, FXYD5, LGALS3, SOX4, TMEM109, LRAT, MRPS18C, BHLHE40, MDK, GJA1, CDC5L, MSH2, EMCN, ACACB, OTUD4, LAMC1, PTPN14, KRAS, TUBB4B, TRPC3, COBLL1, ENPEP, PCNP, CTTN, CACNA1C, GNAI3, LAMA4, ANXA7, ARPC5, ZBTB38, PRKD3, NAA50, PPHLN1, AGPAT1, RASIP1, RPL23A, TAX1BP1, CCND3, IL10RB, PLEKHA6, CLIC4, A2M, SERP1, SLC6A13, DYNC1LI1, FANCC, COQ5, NFIA, SRSF3, SPC25, FDPS, BAG3, CYBA, NR4A1, ISYNA1, PDE7B, SLC38A11, PSMB4, SNTB1, CD34, XBP1, SF1, GABRB2, MAML2, GMPR2, CWC15, TERF2IP, AKR1C1, FKBP5, PCMT1, ZNF800, EFCAB3, TPM2, MITD1, LDB2, MRPL41, KCNE4, TRIM56, URM1, TBX2, FRZB, SERPINE1, CCDC85A, CD46, PSMA7, ALAS1, ZFP36L1, RPL11, TNFSF10, IFNGR1, TTC9C, BAZ2A, MRPL57, RHOJ, ZNF114, SIVA1, ZSWIM7, NBEAL1, NLRC5, PSPC1, ZNF561, EPS8, MGP, TBC1D4, CYLD, CRIM1, ST8SIA6, CYYR1, KPNB1, CSTF3, LGALS1, IGF2R, H3-3B, GRK5, RPLP0, MT1M, RALY, ESYT2, CALHM2, MRPL2, TSPAN4, MAPK1IP1L, GJC1, C1QTNF1, FAU, C12orf57, NDUFS1, HUS1, PLSCR4, PTPN2, GPR137B, STYXL1, ACVRL1, AGTRAP, LAMTOR1, PKIG, PIK3C2B, ZNF706, APOLD1, STING1, PRKG1, ADISSP, THSD4, SYMPK, TMEM88, MOCS1, PFDN5, ITGA5, CCT3, GJA4, PGF, USP6NL, MVP, CHMP5, ABLIM3, HMGB1, RAPGEF1, ERN1, FAF2, IGFBP6, HSD17B12, BBLN, OMD, HYAL1, RPL13, WTIP, TPM3, ARPC1B, CPE, PSME1, SFMBT1, SPARCL1, GBA2, ADAMTS10, G3BP1, ROCK2, POLR2L, FRMD6, PPP1CC, PPIH, ATF3, SCARB2, ITSN1, MYO10, FOS, OST4, CREB3L2, VDAC2, E2F4, SLC16A1, TGFBR2, ACTR10, TMEM126A, RASL12, SSR2, GRB10, EPHA4, TCF4, SBF2, RPS2, CDC42EP4, DCTN3, HERC2, MOCS2, DMPK, BCAP29, TGOLN2, ATF2, MKKS, EBF1, SF3B6, SERF2, RPLP1, IRF1, MX1, JMJD1C, NOC3L, PARP14, NDUFB2, CDC42, TMEM123, SLC7A1, SLC6A12, TRA2B, TRIM38, RSAD2, EEF1A1, PTPRB, STAT1, TPST2, HLA-E, ENDOD1, SRP14, PPM1A, PARP9, CAMK2D, EMP3, SLCO1C1, GNG11, NDUFB10, SORBS2, NRP1, EDF1, SRSF5, SRRM2, LSG1, GBP1, EIF3F, DUSP1, DNAJC1, MAST4, LAMTOR5, STX12, ZFP36, RPL30, LMAN2, LATS2, NAP1L1, FOXP1, NFKB1, COX6B1, PTGES3, LSR, PTGDS, NFIB, SIPA1L2, LIN54, BAZ1A, SLC30A1, POLK, UBA52, TXN, AKT2, ARL10, GADD45A, NAB1, CEP135, CCT2, SMAD3, TMEM204, ECRG4, CLIC1, SLC26A3, RPS8, AKT3, PODXL, ARHGAP31, ERH, ZNF496, ITPR3, ZEB1, UTRN, C6orf89, TMEM132C, PDE10A, CLIP3, NTPCR, DYNC1H1, SPAG9, PFN1, TXNDC15, RASAL2, TXNRD1, EIF4G2, ECH1, SLC30A10, COXFA4, C16orf89, GTPBP4, ID1, XPO5, ARLN, SERPINH1, IFI44L, GARS1, NTHL1, ARL4A, ALKBH7, RERG, ZMYM1, SYNPO2, TMEM150C, MGMT, DDB1, CLDN5, TGFB1I1, ZNF544, PHF10, PHF23, HLA-F, TSPO, UQCC1, KCTD12, ATF4, TMTC1, NFATC2IP, GIMAP7, RNF214, REM1, TFPI, PITPNB, CLN5, B4GAT1, MAP3K8, ETS1, MRPL49, BAG4, ERG, METAP2, THYN1, RPL23, ARHGAP29, RPS23, RPL8, SNTB2, TOMM20, TMSB10, NAE1, CMTM6, SPTAN1, TAOK2, CFAP92, HNRNPM, NR3C1, PHF1, CDH6, PTN, RPL27, MX2, HLA-B, HILPDA, PDGFRB, TMF1, SLC3A2, AFF4, RASGRP2, RPL37A, FAM107A, OCIAD2, SYNE2, LY6E, WDFY1, ARHGEF17, CCDC28A, HDAC4, THRAP3, MAN1A1, ERO1A, DAB2IP, MTMR6, AGPAT2, CCDC107, EPS8L2, HNRNPF, SLC40A1, CEP112, PDE3A, RABAC1, SPTBN1, DUSP6, IFITM2, B3GNT2, MPZL1, ACSL5, IMPA1, PPP1R15A, LRRC58, UGP2, PLCE1, TTC28, MTMR12, ATXN10, RBMS1, MCC, FLT1, UBAP1, DNAJA2, GTF2H1, HBA2, SPARC, MED30, PARK7, CD58, SRSF4, CCND2, RND3, ARHGAP18, DCTN2, GSDMD, RPS28, ADIPOR2, PLTP, ZNF615, CACYBP, SEC22C, DTD1, DENND2C, MYL12B, YWHAZ, KLF9, LASP1, SLC75A1, HIPK3, TACC1, CIRSR, MXRA8, REEP5, FOXN3, SERPINB1, VPS28, YAF2, SCAND1, CD109, ULK1, SLC20A2, SNRPB2, CDK11B, TEFM, SEC14L1, AXL, SUB1, LRCH1, HPCAL1, RPL36AL, BAIAP2L1, MAPRE1, LMBR1, USP18, ARHGAP26, LAMA3, KLHDC10, VPS13B, RAB11A, RPS6KA2, XPR1, PACSIN2, CDK17, RPS9, MAMDC2, PDS5B, UNC13B, NPM1, COX6C, ACTA2, CX3CL1, SRSF7, DHX36, SVIL, VASP, COLEC12, SPAG7, BST2, HSPA1A, HSP90AB1, TIMP3, TNFRSF10D, HNRNPH1, CDC37, FNDC3B, DENND2A, GNB1, NDUFS5, FGF7, ABCG2, MT2A, RBPMS, MEF2C, REXO2, MRPS7, FLNB, HERPUD2, LDHA, THADA, TPR, HLA-DRB1, AGT, SERPING1, ARHGEF10, UBE2D1, EPM2AIP1, RPL3, GHITM, HLA-DPA1, NAPA, PRR13, HMGB2, C2CD2, PTPN4, GAR1, CDC42BPB, KTN1, HMGN2, PTPN12, HSPB1, DNAJB9, RCSD1, RPL14, FGD5, RPS25, IGFBP7, MPPED2, ID3, SPCS2, DYSF, CNTN4, RWDD1, STIP1, SPOCK2, YIPF5, CCT8, ZNF32, RPL7, PERP, CD2AP, ACTR3, ATP1B3, ARID1B, HS6ST1, RPL32, ARFGEF2, RGS5, LZTS1, ANGPT2, KDM1A, EID1, ZIC1, FCGRT, SIDT2, CCDC50, FOSL2, IL6ST, GBE1, GNAI2, RSU1, FLYWCH1, AMOTL1, ARHGEF12, TBX3, FRY, BTG2, KDR, INF2, ST6GALNAC3, GNPTG, FAM162B, SMC5, PLEKHA8, FARP1, APOL3, TMED9, RPL7A, TBC1D1, SNF8, LAMB2, ME3, UQCRB, SHC2, C1S, VAMP5, SH3BGRL3, PDZD2, PRICKLE2, ILF2, ARHGEF25, ATRAID, CD63, DTX3L, SERINC1, RRAGA, TMX4, DDX18, ACTR2, PKM, NFAT5, GAPDH, PRSS23, IFI6, NDUFA12, MOB2, NXN, SLC22A23, DYNLT1, ARF1, HAT1, HK1, CYSTM1, RCBTB2, RNF19B, ZNF423, PIN1, SPIDR, PTH1R, SUPT20H, RPL19, PPDPF, DENND4C, TMED2, TDRP, RAF1, NOP10, PPP1R12C, RPS6, OAZ2, CSRP2, RP9, TRIOBP, CNPY3, PPP1R2, COPE, SPOP, MYOF, PTMA, GNG5, NSMCE1, P4HA2, PTPN9, XRN2, CLTB, CARD8, GLRX, RCC2, PTPRG, ADD1, PDXK, EPAS1, ABCB1, IGF1R, PAIP2, COL4A1, ZNF366, NDUFS6, FBXO3, GFUS, KIF5B, SLC7A11, STARD7, HACE1, ITFG1, AMBRA1, IL32, ZNF169, INPP5D, MFSD2A, HSP90AA1, SQSTM1, NUPR1, GRPEL1, TIMM10, COL4A2, MYL12A, SBDS, CCDC85B, OPTN, UACA, TRIM33, RSL24D1, NEU1, SLC39A8, PPIC, TGM2, RPL34, RNF114, PCBP2, BCAM, COL6A1, PRP4K, AKAP12, UBL5, H1-0, SNU13, SLC5A6, MCU, MYRIP, GPBP1L1, SPPL2A, ADAMTS9, ARHGDIB, CMPK2, POLR2B, UBE2D3, MGST2, GPR85, CNOT8, TOPORS, GPR146, BTG1, GTF2A2, DDX6, HEG1, PMAIP1, ENSA, HCFC2, CRYZ, RGS22, LYST, CST3, YWHAE, ZFHX3, SAR1A, RPS16, MYO1E, ARB2A, TANK, SCRN2, MFGE8, SPATS2L, RAB12, FGL2, RPL12, NFKBIA, FEZ2, SP110, ITGA1, KCNJ8, CDR2L, EGR1, POFUT4, MGAT1, PRELP, MORF4L1, NCKAP1, CHCHD2, HLA-A, BCL6, CAT, BTF3, APLNR, ADGRA2, ARL15, VWF, TNS2, HINT1, PMEPA1, ADGRF5, ARAP3, ZBTB16, DNAJC8, HECTD1, GBP4, BPTF, SNX3, DLGAP4, DYNLRB1, PGM5, CAPNS1, PLCB4, HHEX, SLC25A3, INSR, TOR3A, LDAH, RMDN2, TEK, EEPD1, PRDX6, LAMA2, ADGRL2, VIM, CDYL2, CRY1, COMMD7, SAP18, ROCK1, HNRNPA2B1, BTBD10, COL1A2, C4orf33, VCP, EMP2, SF3B1, KIAA2013, NOSTRIN, WWTR1, ABCA9, EZR, CDPF1, S100A10, RPL10A, ANKRD37, SLC19A1, LUZP1, COX5B, DESI2, EXOC4, ZFAND2B, WIPI1, YBX3, COX7C, GNL1, PCBD1, CD81, ISCU, TMEM50A, SMOC2, S100A6, HSPA14, PITPNC1, RAP1A, PLXNA2, VPS25, RBFOX2, STAT3, ISG20, PLAG1, NDRG2, TBCA, RPL27A, TIE1, ATG5, VAPA, TMA7, FLVCR2, SLCO2B1, NES, ITGB1, LMAN1, HERPUD1, XRCC6, FRMD3, HMCN1, HNRNPK, RPS27A, RBBP4, FOXJ3, CDK2AP2, RAPGEF2, TNPO2
